Source: Rummagene, which extracts columns of genes from supplementary tables. Genes are given as human symbols even where the study used another organism, and not in the table's order.

Genes (6): BCL2, IL2, MYC, PTPN11, STAT1, TCEAL1
Column: fphar-10-01578.nxml--Gene
Caption: sequence synthesized by TsingKe Biological Technology (Beijing, China), and primers sequence are shown in **Table 2**  Primers sequence and parameters for IL-2, STAT1, SHP2, p-JAK1, Bcl-2, Bcl-XL, c-Myc, and p21 genesIL-2STAT1SHP2p-JAK1Bcl-2Bcl-XLc-Mycp21

Paper: PMC6985777
